Paper: PMC5525596
Source: Rummagene, which extracts columns of genes from supplementary tables. Genes are given as human symbols even where the study used another organism, and not in the table's order.

Column: etm-14-02-1065.nxml--Gene
Caption: 3A and the results reported by previous studies regarding these genes are shown in **Table III**  Hub genes identified by the present study in the literatureMMP9ITGB2ALOX5CD86S100A4ARHPLCP1CHI3L1CYBBIRF1
Genes (11): ALOX5 AR CD86 CHI3L1 CYBB HP IRF1 ITGB2 LCP1 MMP9 S100A4
